Paper: PMC7501700
Source: Rummagene, which extracts columns of genes from supplementary tables. Genes are given as human symbols even where the study used another organism, and not in the table's order.

Column: 12906_2020_3066_MOESM5_ESM.xlsx-Sheet1-Target
Caption: contains 19,293 DTIs connecting 937 unique compounds with 490 targets (37 AD targets and 4**5**)  Additional file 5: Table S5. Detail information for the drug-target network of DSS
Genes (486): RAB9A CTDSP1 PGD KARS1 APEX1 OXER1 NR1I2 ALK MGLL APP TSHR RELA GLI1 KCNH2 GDA DRD1 GRM5 MPO RGS12 GABRA2 GRM2 GABBR2 APAF1 ODC1 HDAC2 MAPK14 BBOX1 SLC6A3 ITGA4 MMP9 APOBEC3G BCR CHRM4 PPARG DPP4 GRIK3 NISCH NUAK1 PDE4D SLC5A2 CYP1A2 MITF MMP7 IGF1R PTGER2 CHUK FABP3 PTPN6 SIRT2 OPRM1 GABRG2 IDO1 KCNN3 MMP1 HDAC3 CAMK2D TNKS CAPN1 ADK DHFR MAPT HTR1D IMPDH2 NQO1 TUBB2B HPGD PDXK SLC28A3 OPRK1 HTR7 PTAFR TK1 F10 GRM3 NOS2 SRD5A2 PTPN11 GLO1 PKM SMARCA2 NT5E AKR1B10 DAO ATIC MYLK ALDH2 CHRFAM7A FDFT1 SLCO1B3 CES1 VDR NOX4 CYP1B1 GAA G6PD CA2 HSD17B10 CA3 ADRB1 PTPRC AKT1 PPARA CNR2 ABCG2 HRH2 GSK3B CHEK1 ADRA1B PFKFB3 SMN1 HTR1B MIF GALR3 HMGCR ALPL GABRR1 AXL CA9 SLC6A4 NMUR2 PRKCB XDH ADRB3 CREBBP VEGFA PSIP1 PHF8 HKDC1 HTR6 HSD11B1 CYP11B1 THRB NPC1 FFAR4 CHRM5 ITGA2B KDM2A PTP4A3 SYK ADRA2A CHRNA1 ADRA1A FBP1 PTPN7 FABP1 CLK1 ADORA1 FABP4 CAMK2B HRH1 NR1H2 AKR1B1 GRIK5 FNTB IL2 CA1 TP53 GLA ALOX12 MAPK10 RBP4 ITGB3 GRIK2 HDAC11 ACE SLC1A3 NEK2 L3MBTL1 KDM4C AHR GRM4 PLIN5 SHBG WEE1 CASP7 PTGIR GABRB3 PTBP1 MPEG1 OPRD1 CES2 RYR1 SOAT1 P2RY4 GABRR2 CCR4 ABCB1 HASPIN ADRA2C HDAC6 ESR2 HTR2C PLA2G1B PEPD NFE2L2 TACR1 AURKB TBXAS1 AHCY TNF TYR GPR35 P2RY1 USP5 GPBAR1 CDK1 ERN1 GABRA4 PRKDC CA6 PLK4 DRD2 GRM6 THPO TNKS2 HTR5A MMP13 GRIA2 HSD17B3 HDAC10 SENP8 GABBR1 HSP90AA1 CD38 USP2 FABP2 EGFR TERT PDE4B AADAC SLCO2B1 MMP12 HRH3 BRCA1 TGM2 PPARD FGB NPSR1 CCNE1 DRD4 MMP3 CA5B SLC6A2 ADORA3 EIF4G1 ABCC1 KIF11 TLR2 EPHX2 MAOB ADORA2B MGAM XBP1 CCNB3 STAT6 PRKACA SLC7A11 PTGS1 ALOX15 CTSB GRIA4 CYP2E1 FOLH1 SLC37A4 GRIA1 P2RY2 PCNA RECQL AGTR1 TLR9 GAPDH SERPINE1 NOS1 TDP1 CYP1A1 CYP2C9 CA13 TRPV1 CPB1 CYP2A13 PADI3 CBR1 PDE6A SLCO1B1 KDM4E HTR1A SIRT3 CHRM2 CYP2C8 GRM8 CFTR EGLN1 SAE1 GRIK4 CA7 CDK5R1 PRKCA CA12 CDK6 MCL1 GRIK1 NOS3 FABP5 ALDH1A1 SLC1A1 ABCB11 ADORA2A AGL CSNK2B MET CCR5 FAAH EED THRA CA14 BCHE MMP2 ALOX5 GALK1 SLC12A5 KDM7A HSD17B1 STK33 ERBB2 NFKB1 CXCR1 GSTP1 FLT3 CALM1 KLK7 CYP11B2 BACE1 CA4 TRPA1 SRC SLC6A1 PDE5A MAPK1 PLIN1 CHRNB2 HTR1E F3 FASN CCND1 HBB PLG FFAR1 NR3C1 P2RX1 OPRL1 DUSP3 ADRA2B MDM2 TOP1 ELANE JUN GGPS1 RARA BLM MAP2K1 HRH4 CHRM3 P2RX3 HPRT1 CTSL ESR1 GABRA5 AKR1C3 PTGS2 CELA1 CDC25B NR1H3 PLK1 POLB NR1H4 HSF1 EPAS1 S1PR4 CA5A KDM5C CYP19A1 PGF CTNNB1 GLI2 HTR2B GABRA1 CTSV AOX1 TAAR1 TRPM8 PARP1 GLRA1 PIK3R1 BARD1 JAK2 CNR1 GRIA3 HTR2A AVPR2 KDM6B FNTA SLC6A11 NQO2 YWHAG KMT2A CYP3A4 F2 PRNP CYP2D6 GRM1 GSTA1 PNP EPHX1 PRKCE LTA4H GABRA6 PIM1 RAD51 ALPI VCP APLNR SLC18A2 CTSS QPCT DNMT1 ANPEP PMP22 NR4A1 LMNA S1PR1 KDR PRKCD ESRRG UGT1A1 ATM ELAVL1 GABRA3 HCAR2 CYP2A6 CASP2 KDM4A PTPN2 HSD17B2 FDPS ACHE PTK2 GABRR3 AR LCK PADI4 HSD11B2 HTT CYP2B6 PYGL HIF1A NEK6 ABL1 ESRRA HSP90AB1 CSNK2A1 SIGMAR1 PRKD1 MMP8 CDK5 ADRA1D DUSP1 HTR1F ECE1 CHRM1 SLC28A1 HDAC8 PTGES MB P2RY6 CYP2C19 BCL2 USP4 TPMT GPR55 MAOA PTPN1 PKN1 HDAC1 CTSD CDK4 CASP1

Column: 12906_2020_3066_MOESM4_ESM.xlsx-Sheet1-Gene_symbol
Caption: in DSS, DG and CX own the highest number of duplicate compounds (n = **4**)  Additional file 4: Table S4. The 79 common targets exist in all the six herbs of DSS
Genes (79): RECQL BLM HSP90AA1 APEX1 HIF1A HPGD HTT MPEG1 SHBG PSIP1 TK1 USP2 FABP2 IL2 CYP2D6 ALOX15 TDP1 FFAR1 LMNA THPO ABCB11 BACE1 SLCO1B3 DAO CYP2C19 PPARA CYP2C9 NPSR1 ESR1 FAAH FNTA GAA TP53 CA9 ACHE TLR2 TSHR AKR1B1 PTPN1 TRPA1 TRPV1 KMT2A HSD17B10 KDM4E PPARG GPBAR1 L3MBTL1 FABP4 AKR1B10 NFKB1 PTPN2 ALOX5 CNR2 CA2 PPARD OXER1 CNR1 CYP3A4 RAB9A MAPT TNF ESR2 MAOA FABP3 NPC1 CYP1A2 LTA4H TERT HSD11B1 FFAR4 FABP5 SMN1 HMGCR ALDH1A1 MAPK1 POLB CYP19A1 SLCO1B1 FABP1

Column: 12906_2020_3066_MOESM3_ESM.xlsx-Sheet1-Target
Caption: predict targets based on known DTIs via a balanced substructure-drug-target network-based inference (bSDTNBI) method [**3**]  Additional file 3: Table S3. The top 20 putative targets for each compound in DSS with known targets
Genes (437): CHRM1 ALOX12 CDK5R1 TNKS2 ABCC1 CNR2 CA1 HTR2C NUAK1 GRIK4 ADRA1B PTPN6 GPR35 HSD11B2 EGLN1 TERT RECQL SLC28A3 PKM PTBP1 WEE1 GLI1 CDK1 NQO1 HPRT1 MPEG1 VCP TACR1 MAPK1 PADI4 ITGA2B CYP11B2 FABP1 GLO1 CYP3A4 KDM4E ADK MMP1 CYP1A1 CYP2C19 ADRB1 NQO2 SRC PTPN11 HDAC8 FABP3 TLR2 AR NFKB1 FGB HDAC10 RAD51 KDM5C HTR1A GABRA1 P2RX3 ADRA2B SOAT1 FNTA MMP8 CYP11B1 CA2 FDPS MYLK SLC12A5 CCNE1 CCND1 USP4 IDO1 F3 PDXK CHRNA1 ERBB2 AADAC SMARCA2 PGD P2RY4 JUN DNMT1 CFTR P2RY2 BCHE CDK6 SRD5A2 HSD11B1 GAPDH PTGER2 TGM2 HIF1A ELANE CYP1A2 APLNR PRNP KCNH2 CYP2B6 QPCT PRKCD KDR RGS12 CA5A TBXAS1 PRKDC L3MBTL1 CAMK2D NMUR2 NFE2L2 CHRM5 THRA CAPN1 FOLH1 RAB9A CHRM4 PRKCE HTR6 CES2 ABCB1 SLC7A11 PHF8 CDK4 PTK2 GAA SLC6A3 GABRA4 MCL1 HRH4 SLC18A2 HTR1F SLC5A2 ATIC MDM2 APEX1 CHRM2 USP2 EGFR NISCH PRKCB HSF1 LMNA MGAM AHR GABRA2 USP5 HSP90AA1 GLRA1 EPHX1 IGF1R GABRR3 DUSP3 GSTA1 CA9 NOS2 FABP2 NPSR1 PTPN1 PDE4D OPRD1 HTR5A PMP22 NT5E POLB APAF1 MAPK14 DPP4 CDC25B MAP2K1 KDM6B CA6 KCNN3 PLK4 ACE HTR1B FABP4 SIGMAR1 THRB KDM2A TDP1 NOS3 ADRA2C CNR1 HSD17B1 CELA1 MIF ERN1 MMP7 ANPEP ADORA1 RBP4 AKR1C3 NPC1 TRPM8 ADRA1D BLM BBOX1 LCK AGL SAE1 KLK7 NR1I2 SLC6A4 ODC1 PRKCA BCR TYR CASP7 PSIP1 BCL2 YWHAG HMGCR S1PR4 EED TOP1 SLCO2B1 ALDH2 HRH3 AKT1 CALM1 CA12 ALPI PPARD PTAFR JAK2 SHBG HSP90AB1 ABL1 ADRA1A CHRM3 XBP1 SLC6A2 CES1 CCR5 HTR1D ADORA2A AOX1 MGLL CLK1 PFKFB3 KDM4C MITF MMP12 DAO CDK5 CYP2A6 DRD1 TRPV1 IMPDH2 IL2 GRIK1 MPO CTSD HDAC6 HTR7 GGPS1 CA14 CASP1 APP MET TPMT CYP2E1 F10 PKN1 CYP19A1 CCNB3 FAAH BARD1 TNKS DRD2 CTDSP1 LTA4H PLA2G1B UGT1A1 HDAC2 CA7 PADI3 GSTP1 ACHE HCAR2 CTSB CHRFAM7A AHCY PDE6A SLCO1B1 P2RY6 DHFR ESRRG KDM4A GRM1 AXL PIM1 PPARA HRH2 TNF HRH1 SLCO1B3 OXER1 KIF11 NOS1 GRM6 MAOB NEK6 PTGIR MAPT BACE1 STK33 KDM7A MAOA FDFT1 CTSS TP53 ALPL KMT2A P2RY1 ADORA2B VDR TK1 NR4A1 NR1H2 NR1H3 CYP1B1 GPBAR1 NR3C1 BRCA1 TLR9 ALOX5 GLI2 EIF4G1 SMN1 ITGA4 PARP1 F2 RYR1 CHUK GPR55 SERPINE1 TRPA1 ABCB11 ADORA3 HTR1E AKR1B10 FFAR4 PTPN7 GABRR2 AKR1B1 GLA PRKACA FASN HDAC1 EPAS1 PLG AGTR1 MB PTPN2 ITGB3 PEPD CBR1 RELA S1PR1 PGF TAAR1 HTR2B FFAR1 CTNNB1 ECE1 PLK1 CREBBP GALR3 HTR2A PDE5A PNP ESR2 DUSP1 NR1H4 SLC37A4 HSD17B10 FNTB DRD4 AURKB OPRL1 HDAC11 ELAVL1 XDH CTSV ALK CYP2D6 HDAC3 HSD17B3 PDE4B APOBEC3G EPHX2 SLC28A1 GSK3B CYP2C9 NEK2 P2RX1 ALOX15 FABP5 PTGS2 PTPRC PTP4A3 TUBB2B CHEK1 PRKD1 OPRK1 GALK1 CASP2 HASPIN OPRM1 ADRA2A TSHR HBB RARA VEGFA MAPK10 CPB1 ALDH1A1 CYP2A13 ABCG2 PTGES HKDC1 ADRB3 HPGD HTT PTGS1 ESR1 CA5B SENP8 CHRNB2 GDA CTSL CA13 FBP1 G6PD CA4 PCNA CA3 ATM THPO PPARG

Column: 12906_2020_3066_MOESM1_ESM.xlsx-AD_genes-Gene_symbol
Caption: The genes associated with AD were collected from six authoritative databases: **1**  Additional file 1: Table S1. Detailed information of the 299 genes related with AD
Genes (298): NME1 HSD17B10 SORL1 ENC1 UBQLN1 C9orf72 APBA2 INA GSK3A SLC30A4 CALY SQSTM1 CTSD SVOP NRSN1 VSNL1 CD2AP VCP RCAN1 PRNP CD33 NECTIN2 SPG11 GRIN2C ACHE EMP1 GRIN1 PSEN2 PIN1 BCL6 APLP1 CD44 NAP1L5 CASP3 DBN1 MT-ND1 GRN STMN2 EXOC3L2 OLR1 NRN1 CXCR4 SLC4A1AP MPO GDNF ATP6V1G2 SYP TMEM14A ACE GABRA1 TPP1 GSAP DYNC1I1 ERMP1 SYTL4 NELL2 TNF OGT CHMP2B MAL2 CLU GAD2 HPRT1 CALB1 INS SNX10 SLC14A1 ATP5F1A GABRD BLMH GPI FIBP BEX4 RPH3A CHAT GAK ADAM10 TF DPYSL2 NSF BAX KANK2 CNTNAP2 LRAT MS4A4A AMPH BSCL2 NGF MS4A6A MRPL15 SYT1 TFAM PCSK1 NUPR1 KIFAP3 RIT2 BEX5 OXCT1 OGG1 AGER SLC12A7 CLSTN1 PGK1 STK24 CST3 APBB2 RGS7 SETX ENO1 VLDLR POLN CASP2 PCDH8 NEFL HMOX1 AEBP1 PCP4 TREM2 TXNIP SNAP25 BCHE IGF1R EPHA1 CRYM DHCR24 S100B GAPDHS SV2B DNM1L LETMD1 MSR1 EPHA5 IGF1 GPC1 COX5A GRAMD2B GLRX SERPINA3 NFKBIA NMNAT2 GAD1 SST GAPDH FAR2 ST6GALNAC5 TJP2 BCL2 PAXIP1 CIB1 RELN SNCA SCG2 TBC1D9 SLC6A4 CD200 ACACB CD40 CHRNA7 NRGN IL1A COPS4 CALHM1 SIGMAR1 IDE DOCK3 CRH APBB1 GRIN2A CR1 TM2D1 INSR NOS1 SOD2 NDUFB5 RCAN2 SASH1 BPTF GSK3B KCNIP3 MME F2 IGF2R GFAP ATP5MC3 CHGB PCSK1N ATP5F1B TOMM40 EPHA6 VEGFA GPRASP1 LRP1 ITM2B A2M TARDBP EIF2S1 TFCP2 PAX2 CRMP1 NPY CAT FRMD4A RGS4 ABCA1 SLC30A6 NQO1 PSENEN COL25A1 ADAM17 CDK5 CDH2 MEOX2 PLCD1 PYY BIN1 APLP2 GEM NCSTN YAP1 CDK5R1 APOE CYCS HFE SCG5 PSEN1 REG1A BACE1 ABCA7 RAB3A FSTL1 DYRK1A PPARG ATP6V1B2 MAPK3 ITPKB HBB LEP MAOB PICALM SERPINI1 AMFR MTHFR MDH1 PLD3 TGFBR3 BACE2 GATA1 TNFRSF1A CALM1 MAPT TARBP1 RTN4 ARC APP UBB SNCB FOXO1 CCK NECAP1 EWSR1 CASP9 ZFP36L1 GNG3 UCHL1 RNF6 IL1B APBA1 ATP1A1 NOS3 TRIP10 PLAU NAMPT SLC2A4 CTSB PPP1R3B GOT1 BDNF NCALD TPI1 MLLT11 MAPK1 PCDH11X YBX3 ESR1 GABRG2 CHRNB2 PITRM1 APH1A IGF2 SGIP1 MT3 CA10 NDRG4 GRIN2B BMPER EIF2AK2 NAE1 RALYL
